Source: Rummagene, which extracts columns of genes from supplementary tables. Genes are given as human symbols even where the study used another organism, and not in the table's order.

Genes (67): GDF15, APOC3, CST3, GAS1, IGFBP2, ADH4, PGAM1, TAGLN, PTN, TNFRSF1A, CCL14, CST5, CRYZL1, MSMB, CD2, RNASE6, UNC5B, TNFRSF1B, WFDC2, SCP2D1, MICOS10, MYL3, SUMO2, GM2A, APOF, REG3A, MSR1, HSPB6, LOC102724197, SELENOM, DLK2, PXDN, ROR2, ASB9, ABO, SVEP1, WFDC1, EPHA2, APOA5, NBL1, COPS7B, TFF2, PRSS2, IL15RA, GHR, SPON2, RACGAP1, PIANP, MMP12, INHBB, REG1A, IGFLR1, TMCC3, ANGPT2, NPPB, TMED10, FSTL3, GH2, RNASE1, CPLX2, ATOX1, LYZ, TFF3, TP53I11, NOTUM, IGFBP1, COL28A1
Column: 43856_2025_1213_MOESM3_ESM.xlsx-Supplementary_Data_12-Entrez_gene-symbol

Genes (64): CPLX2, MMP12, CD2, MYL3, GH2, COL28A1, IGFLR1, LOC102724197, TNFRSF1A, SELENOM, SUMO2, APOC3, SCP2D1, GHR, MICOS10, ANGPT2, SVEP1, WFDC2, GM2A, PIANP, UNC5B, TNFRSF1B, NOTUM, WFDC1, IL15RA, MSR1, INHBB, HSPB6, TMCC3, CST5, APOA5, PGAM1, ASB9, ATOX1, RNASE6, COPS7B, TMED10, PTN, APOF, CST3, GAS1, TFF3, LYZ, ABO, IGFBP1, NBL1, MSMB, RACGAP1, PXDN, TAGLN, DLK2, ADH4, CRYZL1, PRSS2, REG1A, EPHA2, ROR2, TP53I11, TFF2, REG3A, FSTL3, GDF15, CCL14, SPON2
Column: 43856_2025_1213_MOESM3_ESM.xlsx-Supplementary_Data_12-Protein_name

Genes (12): REG3A, APOF, IGFBP1, TP53I11, CD2, GDF15, NBL1, NPPB, RNASE1, PXDN, IGFBP2, ABO
Column: 43856_2025_1213_MOESM3_ESM.xlsx-Supplementary_Data_15-Target_Entrez_gene-symbol

Paper: PMC12669581
